Source: Rummagene, which extracts columns of genes from supplementary tables. Genes are given as human symbols even where the study used another organism, and not in the table's order.

Genes (145): FGF9, FGF6, NOTCH1, ERCC1, MYCL, ATR, FGFR2, PTPN11, MYD88, CDK12, GEN1, PIK3R1, HRAS, GNA11, BARD1, FGF2, RAD51C, NOTCH3, MYCN, MLH1, FGF1, STK11, GNAS, EZH2, ESR1, RICTOR, FGFR3, MRE11, MAP2K1, CCND3, NBN, TP53, MDM4, BRCA1, FANCL, FGFR4, CCND1, SMARCB1, CREBBP, FGF19, ABRAXAS1, DNMT3A, EP300, MUTYH, JAK2, FLT1, FBXW7, MYC, TSC2, PIK3CB, PDGFRA, RET, CD79B, RAD51, MSH6, CTNNB1, SRC, RPS6KB1, GNAQ, MCL1, KRAS, LAMP1, KMT2A, FGF14, NOTCH2, BCL6, SMO, SMAD4, AR, ERBB3, PIK3CD, VHL, PTCH1, FGF23, EGFR, ATM, FOXL2, ARID1A, MPL, RAD54L, FGFR1, FGF4, ERBB2, TSC1, HNF1A, AKT2, DDR2, PDGFRB, PIK3CG, MTOR, IDH1, AKT1, MET, CD79A, NRAS, PMS2, BAP1, NF1, RB1, XRCC2, PIK3CA, FGF3, FGF5, MDM2, PTEN, CDK6, ERBB4, CDKN2A, CDK4, BRCA2, ERG, NRG1, ALK, CCNE1, PPP2R2A, CHEK2, CARD11, FGF10, BRAF, MAP2K2, RAD51D, MSH3, IDH2, RAD51B, FLT3, FGF8, MSH2, CSF1R, JAK3, APC, PALB2, ROS1, ERCC2, INPP4B, TET2, CDH1, FANCI, KIT, TERT, KDR, BTK, AKT3, BRIP1, SLX4, CHEK1
Column: mmc1.xlsx-S01-Unnamed_7

Genes (152): CCND1, FGF7, RAD54L, HRAS, PTCH1, KMT2A, SRC, GEN1, PIK3R1, FLT3, FANCI, AKT1, ESR1, FANCL, MUTYH, MAP2K2, CSF1R, NRG1, CTNNB1, CDKN2A, CDH1, TSC1, CREBBP, MYCL, CD79A, BARD1, RAD51, FGF5, MTOR, PIK3CB, FGF6, FGF4, ABRAXAS1, TSC2, FGFR3, MDM2, RICTOR, PIK3CG, RAF1, FGF10, KIT, MSH3, CHEK2, NOTCH3, MLLT3, EZH2, RAD51D, FGF1, IDH1, ERG, PMS2, ERCC1, BRAF, MSH2, DNMT3A, PDGFRB, RAD51B, PIK3CD, NOTCH1, ARID1A, MYCN, CCNE1, GNA11, KDR, BCL2, CDK4, PIK3CA, NPM1, MRE11, SMARCB1, FGF8, NF1, MYD88, BRCA1, PTEN, CD79B, AKT3, BRCA2, PPP2R2A, CCND2, MLH1, LAMP1, FLT1, GNAS, JAK2, XRCC2, SMO, FOXL2, PDGFRA, FGF23, STK11, BRIP1, ERBB3, PTPN11, TFRC, CDK12, ATR, MSH6, SMAD4, ERCC2, KRAS, IDH2, CCND3, MAP2K1, TP53, FGFR2, PALB2, RPS6KB1, FGF14, DDR2, NOTCH2, ERBB2, MYC, GNAQ, BCL6, FBXW7, CDK6, FGF3, INPP4B, CARD11, VHL, RAD51C, JAK3, ATM, HNF1A, BTK, FGF19, FGF9, MCL1, MPL, CHEK1, ROS1, SLX4, CEBPA, AR, ERBB4, RET, RB1, NRAS, EGFR, FGFR4, ALK, NBN, EP300, AKT2, TET2, FGFR1, FGF2, BAP1, MET, APC, MDM4
Column: mmc2.xlsx-S02-Supplemental_Table_S2_-_Genes_covered_in_the_DNA_portion_of_the_TruSight_Tumor_170_assay_from_Illumina

Genes (6): GNA11, MET, PIK3CA, EGFR, MYCN, AKT1
Column: mmc3.xlsx-S03-Supplemental_Table_S3_-_Target_varitants_in_the_HD789_postive_control

Genes (684): CD74, CEBPA, RUNX1T1, PKHD1, GATA2, P2RY8, PHLPP2, RBM10, PAX7, MAX, PRKAR1A, H1-2, RET, INPP4B, DHX15, ETV1, AKT3, EPCAM, PMAIP1, PML, KEL, ABRAXAS1, GNA13, ZFP36L1, ERBB3, PPARG, MAP2K4, BCR, COP1, KLHL27, NLRC5, PPP6C, SLC34A2, FRS2, EWSR1, ACVR1B, TP53BP1, BLM, ARAF, TNKS, SRSF2, TNFRSF14, CREBBP, MYH9, DHX9, DOT1L, IRF1, MYD88, ZBTB7A, HOXB13, ELOC, PTPRD, CTRC, SHQ1, GABRA6, H3C1, SMARCE1, TMPRSS2, ETV6, CASR, GATA1, SMAD2, CDKN1A, PIK3R3, HRAS, FAS, H2BC5, ESR1, CDKN2A, TTK, HNF1A, TNKS2, TAP1, EGLN1, RECQL, OTX2, LMO1, FANCI, INSR, NCOR2, GSK3B, DIS3L2, FGFR4, APLNR, DNMT3B, MITF, PRKCA, TNFAIP3, KLF4, GID4, MAGI2, PRSS8, PIK3CD, TSC1, STK40, CDH20, RPS6KB2, DIS3, CDK4, MDC1, KLHL6, ERCC2, RECQL4, EIF4E, NCOR1, H3C8, MSH2, SPTA1, CALR, BRD4, BARD1, MUTYH, RPS20, IL10, DNMT1, EPHA3, FBXO11, RAD51C, PIK3C2B, GNAQ, PIK3C2G, RAD50, AXIN1, ASXL1, PDGFRA, PREX2, FLT3, PAX3, CRLF2, SMARCA4, ERRFI1, CD276, TERT, CDH5, FOXA1, ATM, SRC, PIK3CG, PTPRO, BCL10, JAK1, IGF2, GPC3, RSPO2, BCL6, USP9X, CDKN2B, SLC23A2, CIC, CTLA4, IFNGR2, BTG1, SMO, PTCH1, AR, GALNT12, POLQ, CD70, MAP3K14, NFE2L2, ARID2, ACVR1, LAMP1, FLCN, E2F3, MST1R, AIM2, HLA-A, PMS1, GLI1, SMAD3, FGF23, SYK, TMBIM4, TOP2A, ZFHX3, PMS2, EPHA2, LYN, MSH6, TET2, RUNX1, BCL2A1, GATA3, CDKN2C, MEF2B, EZR, EMSY, RAC1, NEGR1, PRKDC, FGFR3, PAK1, PSIP1, CDH1, HNRNPK, TOP1, SPOP, MST1, EGFL7, FGF19, CCND2, CDH2, IRS2, B2M, CBL, RXRA, BCOR, DICER1, MAP2K1, FGF2, RPL22, XBP1, FANCL, CCDC150, NSD1, PALB2, NF2, HDAC1, FGF8, PCBP1, PRKCI, ARHGAP35, TBL1XR1, MDM4, FGF3, RINT1, IDH1, SOX2, PIK3CB, H3C2, JAK2, GUCY1A2, EML4, NT5C2, ERCC4, KMT2D, AURKB, RHEB, PIK3C3, COBLL1, PLCG2, CASP5, IKZF1, ARID1B, LATS2, H3C4, PTEN, FLT4, MTOR, CPA1, KRAS, NTRK2, MYC, AJUBA, DCUN1D1, IGF1, XRCC2, GNAS, ERCC5, KBTBD4, PRDM1, TLR4, NOTCH1, XPO1, BRCA2, CDK8, SDHC, FGF6, TIMM8B, NOTCH2, PNRC1, STAT5A, CXCR4, BAP1, TEAD2, ROS1, TAP2, IKBKE, FGF1, NOTCH4, ELF3, H3C13, CD79B, MKNK1, FANCM, FGF4, SH2B3, ANKRD26, MLH1, ETS1, EPHB4, PALLD, UGT1A1, RHOA, RFX5, TRAF7, MAP3K7, TSC2, TEK, ABL2, CD274, FGFR2, RASA1, WRN, TET1, CFTR, U2AF1, TFE3, CSF1R, CHEK2, CIITA, IRS1, SMAD4, VHL, MAP2K2, YES1, DAXX, ALK, H3C10, SMG1, FANCA, ABL1, ID3, ASXL2, ZNF217, SMARCB1, RAD21, PAX5, SETBP1, HLA-B, ZBTB2, MERTK, PIK3R2, CD58, NFKBIA, GRM3, CDK2, PGR, SMC1A, RICTOR, PDCD1LG2, OBSL1, PRSS1, TBX22, TAPBP, SUFU, KMT2B, ASTE1, INPP4A, HSP90AA1, MYCL, KMT2C, ING1, TAF3, PAK3, CCND3, RNF43, VTCN1, GREM1, FANCF, ACVR2A, SPINK1, TRAF3, ZNF395, STAT5B, CRKL, PTPRT, MAF, AURKA, EGFR, FGF14, RAD51D, AIP, MAP3K1, MED12, PDK1, XPC, BCL2L2, H3C7, ICOSLG, FGF9, CCN6, AMER1, PDPK1, GATA4, STAG1, FH, ABR, CTNNA1, KIF1B, NSD2, H3-3A, SDC4, FLI1, PPP2R1A, ZMYM2, NOTCH3, PAK5, MDM2, FLT1, IGF2R, RAD51, MRE11, TIPARP, SIN3A, CDKN1C, SDHB, NTHL1, SOCS1, INSRR, CBLB, AKT2, SOX17, FYN, IDH2, EP300, KDM5C, MYB, DDR2, NSD3, BCL2L11, STAG2, BCL2L1, LRP1B, MYOD1, RARA, FAT1, CYP17A1, CHD4, MEN1, PDGFRB, POLR2A, PPP2R2A, IRF4, CHEK1, FANCD2, PTPN11, PTPRS, TBX3, ETV4, RYBP, BTK, MLLT3, GNAI2, PIK3R1, SMARCD1, ERCC3, RB1, FBXW7, PLCG1, IL6ST, CHD2, DDX3X, MYCN, RAD52, FANCE, EED, ATRX, EPHA6, PPM1D, FOXO1, TMEM127, STAT4, H3C6, CASP8, CUL4A, PRKN, SOX10, BCL2, TFRC, H3-4, FANCC, POLD1, PTCH2, H3-5, FGF5, HLA-C, EPHA5, NAB2, FGF7, INHA, MAPK3, EIF1AX, MLH3, AXL, TP73, H3C3, PARP1, BRCA1, SPEN, KIT, DNAJB1, IFNGR1, JUN, BMPR1A, BTG2, CSNK1A1, LTK, SH2D1A, HOXA3, FOXP1, GNA11, PIK3CA, PARP2, AKT1, H3C14, EIF4A2, ERCC1, SMC3, CCND1, FOXP4, CUL3, NKX2-1, ERBB2, VEGFA, YAP1, REL, STAT1, CARD11, EPHB1, SETD2, SLX4, LRP6, BRIP1, ANKRD11, SDHA, ZNF703, EZH2, GRIN2A, NRAS, TENT5C, PTK2, ZMYM3, TCF12, POLE, CD79A, MECOM, CACNA1E, MAP3K4, CCNE1, MTAP, GLI2, TAF1, CBFB, KDM5A, NRG1, NTRK1, MAP3K13, STK11, ARID1A, SF3B1, JAK3, NTRK3, NUP93, KIF5B, ZNF750, BCORL1, ARID5B, EPHA7, QKI, NF1, HSD3B1, SDHAF2, IDO2, CDC73, H3C15, TYRO3, CDKN1B, KAT6A, RPS6KA4, DEFB134, SOX9, AXIN2, SNCAIP, CTCF, ARFRP1, SUZ12, DDX41, RAF1, MPL, TSHR, BIRC3, RIT1, NCOA3, PIM1, PARP3, FIP1L1, FANCG, NPM1, RFXAP, KDR, MET, CHD8, KEAP1, ZRSR2, RAB35, HIF1A, MSH3, GEN1, RAD54L, FGFR1, IDO1, CDK6, MGMT, ATR, RAD51B, KIAA1549, POT1, TAF1B, RPS6KB1, IRF2, IL7R, SDHD, TGFBR1, FOXL2, NKX3-1, PLK2, DDR1, TRAF2, H3-3B, IGF1R, RANBP2, TCF7L2, ETV5, PAX8, MALT1, CYLD, FOXA2, ERBB4, SOS1, STAT3, KMT2A, GPS2, GATA6, SGK1, CUX1, ADGRA2, TGFBR2, MAPK1, HGF, NBN, TP63, BBC3, APC, CD22, H3C11, TCF3, PHF6, KDM6A, COL17A1, CENPA, AKAP9, ARHGAP26, PHOX2B, CTNNB1, DNMT3A, FGF12, XIAP, PBRM1, LZTR1, INHBA, QSER1, H3C12, ESR2, TP53, WT1, RPL5, ERG, BRAF, EPHB6, MCL1, PDCD1, FGF10, CDK12, SLIT2, ALOX12B, NUTM1, RPTOR, LATS1, CSF3R, FUBP1, MGA, UVRAG
Column: mmc4.xlsx-S04-Supplemental_Table_S4_-_Genes_of_interest_in_solid_tumors

Genes (30): MAP2K1, BRAF, ATM, CHEK2, TSC1, RET, IDH1, PTEN, EGFR, HRAS, MTOR, VHL, KRAS, AKT1, TERT, PDGFRA, BRCA2, STK11, PIK3CA, AR, BRCA1, ERBB2, CDKN2A, ALK, KIT, TP53, TSC2, NRAS, PTCH1, IDH2
Column: mmc5.xlsx-S05-Supplemental_Table_S5_-_Whole_exome_sequencing_specificity_calculated_from_solid_tumor_hotspot_variants

Genes (6): ERBB3, KRAS, TSC2, STK11, NOTCH3, NF1
Column: mmc7.xlsx-S07-Unnamed_2

Genes (50): ERBB2, NOTCH2, KMT2A, BRCA1, NRAS, CCND1, IDH2, FGF3, FGF19, ATR, ALK, BCL2, PIK3CD, FGF14, RICTOR, AKT3, MDM2, MAP2K1, TP53, EGFR, SRC, PIK3R1, FGFR2, FGF4, PTEN, NOTCH1, MYC, FGF2, ROS1, BRAF, PDGFRA, FGF1, SLX4, KIT, PALB2, MET, MPL, AR, NRG1, GNAS, FLT1, ERBB4, FGF23, BTK, CDKN2A, ARID1A, CREBBP, RET, CARD11, SMAD4
Column: mmc8.xlsx-S08-Unnamed_1

Genes (22): CCND3, FGFR1, KRAS, BARD1, AKT2, TP53, APC, AR, FANCL, ATM, ESR1, CREBBP, MDM2, ERBB4, FGF6, ERBB3, GNAS, ERBB2, PIK3CD, TFRC, FGF23, NOTCH2
Column: mmc13.xlsx-S13-Unnamed_1; mmc14.xlsx-S14-Unnamed_1

Paper: PMC11393823
